Paper: PMC9036134 (part 4 of 32)
Gene lists read by software from the paper's tables and supplementary files (Rummagene). Names were converted to human gene symbols, whatever the organism studied; row order is not kept.

Column: mmc2.xlsx-TableS1-Unnamed_10
Caption: uninfected controls. Among different sets of DEGs identified over time in females and males (**Tables S1**)  Table S1. Female ferrets: Differentially expression genes, related to Figure 2
Genes (1677): A4GALT, ABCA8, ABCB4, ABCC3, ABCD1, ABCG1, ABCG4, ABHD17C, ABHD2, ABHD3, ABI2, ABR, ABTB1, ACAA2, ACER2, ACER3, ACKR5, ACOD1, ACOX2, ACP3, ACSL3, ACSL5, ACSS1, ACSS3, ACTB, ACTC1, ACTG1, ACVR1B, ACVRL1, ADA2, ADAD1, ADAM15, ADAMTS12, ADAMTS13, ADAMTS15, ADAMTS2, ADAP1, ADAP2, ADAR, ADCY6, ADGRE1, ADGRF5, ADGRG6, ADORA2A, ADORA3, ADRA1B, ADRA1D, AEN, AFAP1, AFAP1L1, AFF1, AGAP1, AGBL3, AGPAT4, AGTRAP, AIF1, AIFM2, AK7, AKAP12, AKAP6, AKIRIN2, ALAS1, ALDH1A1, ALDH1A3, ALDH1L2, ALDH3B1, ALPK1, AMDHD1, AMELX, AMOTL1, AMPD3, ANAPC15, ANGPT1, ANGPTL4, ANGPTL6, ANKMY1, ANKRD22, ANKRD29, ANKRD50, ANKS1A, ANLN, ANO6, ANPEP, ANXA1, ANXA3, ANXA4, ANXA5, ANXA7, AOAH, APBA1, APLNR, APOA2, APOF, APP, AQP9, ARCN1, ARG2, ARHGAP11A, ARHGAP18, ARHGAP20, ARHGAP21, ARHGAP26, ARHGAP27, ARHGAP28, ARHGAP29, ARHGEF10L, ARID3A, ARID5A, ARL11, ARL14, ARL8A, ARPC5, ARRB1, ARRDC4, ARSB, ARSL, ART4, ASAH1, ASAP2, ASGR2, ASIC1, ASPG, ASRGL1, ATAD1, ATF3, ATG9B, ATOSB, ATP10A, ATP13A2, ATP1B3, ATP2C1, ATP2C2, ATP6AP1, ATP6AP2, ATP6V0A1, ATP6V0B, ATP6V0C, ATP6V0D1, ATP6V1A, ATP6V1C1, ATP6V1F, ATP6V1H, ATP7B, ATP8B4, ATP9A, ATXN1, AURKB, AVIL, AVP, AXL, B2M, B3GLCT, B3GNT2, B3GNT3, B3GNT4, B4GALT6, BAG3, BAHCC1, BAK1, BATF, BATF2, BATF3, BAZ1A, BCAM, BCAP31, BCL2A1, BCL2L14, BCL2L15, BCL2L2, BCL3, BCL6, BDH1, BEND7, BIRC3, BLTP3B, BLVRA, BMAL2, BPI, BPNT2, BRI3, BST1, BTBD19, C11orf52, C16orf89, C16orf96, C19orf38, C1QB, C1QC, C1R, C1RL, C1S, C1orf21, C3, C5AR1, C9orf72, CAB39L, CABCOCO1, CABP2, CACNA1A, CACNA1D, CACNA1H, CADM1, CALCOCO2, CALD1, CALR, CAMSAP2, CAPG, CAPN5, CAPN6, CAPNS1, CARD19, CARD9, CASK, CASP10, CASR, CATIP, CATSPER2, CAV1, CAVIN2, CBARP, CBLC, CC2D2A, CCDC127, CCDC134, CCDC158, CCDC24, CCDC40, CCDC88A, CCDC9B, CCL13, CCL2, CCL8, CCN2, CCNB2, CCND3, CCNE2, CCNF, CCNJ, CCNJL, CCR1, CCR2, CCR5, CCSER1, CD109, CD14, CD151, CD163, CD177, CD180, CD207, CD274, CD36, CD5L, CD63, CD68, CD81, CD82, CD86, CD9, CD93, CDA, CDC42BPA, CDC42BPB, CDC42EP2, CDC6, CDCA3, CDH2, CDH23, CDH5, CDHR5, CDK1, CDK18, CDKN1A, CDKN2AIP, CDKN2B, CDS1, CEBPA, CEBPB, CENPH, CERCAM, CES2, CFAP251, CFAP276, CFHR5, CFL1, CFLAR, CFP, CGAS, CGNL1, CHCHD10, CHD1, CHD5, CHI3L1, CHMP5, CHPT1, CHRNB1, CHST11, CHURC1, CIB2, CIMAP1D, CLCC1, CLCN7, CLDN20, CLEC12B, CLEC1B, CLEC4D, CLEC4E, CLEC5A, CLEC7A, CLEC9A, CLIP1, CLMP, CLU, CLVS2, CMBL, CMKLR1, CMPK2, CMTR1, CMYA5, CNDP2, CNOT8, CNP, CNTLN, COL15A1, COL21A1, COL23A1, COL27A1, COL4A2, COL4A4, COLGALT1, COMT, COPZ2, CORIN, CORO2A, COTL1, COXFA4, CP, CPA3, CPEB4, CPED1, CPM, CPNE2, CPQ, CPT1A, CPVL, CRACR2B, CREB3L1, CREM, CRISP3, CRTAC1, CSF1R, CSF2RB, CSF3R, CSGALNACT2, CSPG5, CSRNP1, CST3, CSTA, CSTB, CTIF, CTRL, CTSB, CTSG, CTSS, CTSZ, CTTNBP2NL, CXCL10, CXCL11, CXCL13, CXCL9, CYB5R1, CYB5R4, CYBA, CYFIP1, CYP11A1, CYP19A1, CYP2U1, CYRIA, CYSLTR1, DAGLA, DAPK1, DAPP1, DBNDD2, DCBLD1, DCBLD2, DDR2, DDX60, DEGS1, DENND2A, DENND2B, DENND2C, DENND5A, DENND6A, DEPDC1B, DEPP1, DESI1, DGAT1, DGKH, DGKI, DGLUCY, DHX58, DIAPH3, DIMT1, DKK3, DMKN, DMRTC2, DMXL2, DNAH17, DNAJB9, DNAJC3, DNM1, DNMT3B, DOCK1, DOCK5, DOCK7, DOCK8, DOK2, DPEP1, DPYS, DRAM1, DRD2, DSC1, DTL, DTX3L, DUS2, DUSP1, DUSP10, DUSP18, DUSP4, DUSP5, DYNLRB1, DYNLT1, E2F3, E2F7, E2F8, EBPL, ECM1, EDEM2, EEF1A2, EEF1AKMT3, EFCAB3, EFEMP1, EFHD2, EFNA4, EFNA5, EGF, EHD1, EHD4, EIF2AK2, EIF4EBP1, ELFN1, ELMO2, ELOVL1, ELOVL6, EMC3, EMILIN2, ENG, ENKUR, ENO1, ENPP3, ENPP6, ENTPD4, EPB41L2, EPB41L3, EPDR1, EPHA1, EPHA2, EPS8, EPSTI1, ERAP1, ERAP2, ERBB4, ERG, ERGIC1, ESAM, ESR1, ETNK1, ETNK2, ETS2, ETV6, ETV7, EVI5L, EXO1, EXT1, EYA2, F13A1, F2, F2RL3, F5, F9, FABP3, FADS1, FAH, FAM13A, FAM13C, FAM171A1, FAM184A, FAM20C, FAM3B, FANCL, FAP, FAS, FAT1, FAT3, FBLN1, FBLN2, FBN1, FBXL5, FBXO17, FBXO27, FBXO40, FBXO6, FBXW8, FCER1G, FCGRT, FCHO2, FCRL2, FEM1C, FGF1, FGF10, FGR, FHOD3, FILIP1L, FKBP5, FLNA, FLOT1, FLT1, FLVCR2, FMN1, FMNL2, FN1, FNIP1, FNIP2, FOLR2, FOS, FOSL2, FRMD4B, FSAF1, FSCN2, FSTL3, FUCA2, FXYD4, FYB1, FZD4, G0S2, GAB2, GABBR2, GABRB3, GABRQ, GADD45A, GADD45B, GALK2, GALNT3, GALR1, GAPDH, GAS2L1, GATA2, GBP1, GBP6, GCA, GCHFR, GCNT1, GCNT2, GDA, GDE1, GDF2, GDI1, GFI1B, GGH, GGT6, GINS1, GIPC3, GJA5, GLIPR2, GLRX, GLTP, GM2A, GMPR, GNA13, GNA15, GNAI2, GNAQ, GNAZ, GNB4, GNG11, GNPDA1, GNS, GOLGA7B, GP1BB, GP9, GPAT3, GPM6B, GPNMB, GPR107, GPR137C, GPR141, GPR22, GPR31, GPR33, GPR39, GPR68, GPR82, GPRC5B, GPRIN2, GRAP2, GRID2IP, GRINA, GRN, GSKIP, GSN, GSR, GSS, GSTM3, GTF2B, GUCY1A1, GUCY1B1, GXYLT2, GZMA, H1-0, H2BC26, HACD1, HACD4, HAPLN1, HBEGF, HCAR1, HCK, HCN2, HDC, HEATR5A, HELZ2, HERC5, HERC6, HES4, HEXB, HFE, HGF, HHIPL1, HIP1, HK1, HK3, HLF, HLX, HM13, HMGB2, HMOX1, HOGA1, HORMAD1, HPCAL1, HPGD, HPS3, HPSE, HS1BP3, HS3ST1, HSD17B1, HSD17B11, HSD17B12, HSD17B14, HSD3B7, HSF4, HSH2D, HSPB1, HSPH1, HTATIP2, HTR7, HYDIN, ICAM1, ICAM5, ID2, IDO1, IDO2, IER3, IER5L, IFI44, IFI44L, IFIH1, IFIT2, IFIT3, IFIT5, IFNGR2, IFT20, IGF1, IGF2, IGFBP4, IGSF6, IL10, IL10RA, IL10RB, IL13RA1, IL15, IL17RA, IL17RB, IL18, IL18R1, IL18RAP, IL1A, IL1R1, IL1R2, IL1RAP, IL1RN, IL27, IL4, IL4I1, ILDR2, INF2, ING2, IQCE, IQCK, IQGAP3, IRAG1, IRF1, IRF2, IRF7, IRS1, ISG15, ISG20, ITGA2B, ITGA6, ITGA7, ITGA9, ITGAM, ITGB1, ITGB2, ITGB5, ITPKC, ITPRID2, ITSN1, JAK2, JAM3, JDP2, JUN, JUNB, KCNAB1, KCND1, KCNE3, KCNJ15, KCNJ2, KCNJ5, KCNMB1, KCNQ1, KDM6B, KDR, KEAP1, KIF11, KIF14, KIF1B, KIF21A, KIF22, KIF26A, KIF5C, KLF15, KLF4, KLHL2, KLHL25, KNTC1, KREMEN1, KYAT3, L3MBTL4, LACTB, LAMP1, LAMP2, LAMTOR2, LAP3, LAPTM4A, LARGE1, LASP1, LCN2, LCP2, LDLRAD3, LEPR, LGALS3BP, LGALS8, LHFPL2, LIF, LIMCH1, LIMK1, LIMK2, LIN7A, LIPA, LIPM, LIPT2, LITAF, LMNB1, LMNTD2, LMO2, LPAR1, LPCAT2, LPIN2, LRG1, LRIG3, LRMDA, LRP1, LRP2, LRP3, LRP8, LRPAP1, LRRC2, LRRC25, LRRC27, LRRC32, LRRC49, LRRC75B, LRRC8B, LRRC8D, LSM10, LSM6, LTBP1, LTBP4, LTBR, LTC4S, LTF, LY86, LY96, LYN, LYPD4, LYPD5, LYVE1, LYZ, M1AP, M6PR, MAB21L3, MAD2L2, MAEA, MAEL, MAFB, MAFF, MAFK, MAL, MAP1A, MAP2, MAP3K6, MAP3K8, MAPK11, MAPK13, MAPK14, MAPK6, MAPKAPK3, MARCO, MAST2, MAST4, MATK, MBOAT7, MCFD2, MCL1, MCM2, MCTP2, ME1, MEFV, MEGF10, MEIS1, MERTK, METRNL, METTL9, MFSD12, MFSD2B, MGAT3, MGAT5B, MGST1, MICALL2, MICU1, MICU3, MID2, MILR1, MINDY2, MISP, MISP3, MITF, MKNK1, MLC1, MMP1, MMP12, MMP19, MMP25, MMP27, MMP8, MMRN1, MOB3B, MOB3C, MORC3, MORN1, MOSPD2, MPDZ, MPEG1, MPIG6B, MPL, MPST, MRAP2, MRAS, MRC1, MRPS12, MS4A2, MSL3, MSN, MSR1, MSRA, MSRB2, MTA3, MTF1, MTHFD2L, MTMR10, MX1, MX2, MXD1, MYD88, MYH11, MYL5, MYL6B, MYL9, MYLK, MYLK4, MYO1D, MYO1F, MYOF, NACC2, NAGK, NAGLU, NAMPT, NAV1, NBN, NCAPH, NCBP2L, NCF1, NCF4, NCK2, NCKIPSD, NCSTN, NDE1, NDFIP1, NDN, NECAB3, NECTIN4, NEK2, NELL2, NEO1, NFAM1, NFE2, NFIL3, NFKB2, NFYA, NHERF4, NHSL2, NIBAN2, NID1, NIM1K, NINJ1, NKD1, NLRC5, NLRP3, NMI, NOCT, NOD1, NOD2, NOL3, NOS1AP, NOTCH1, NPAS4, NPC2, NPFFR1, NPRL3, NR1H3, NR4A1, NRGN, NRN1, NRP2, NT5C3B, NT5DC1, NTAN1, NUB1, NUCB1, NUCB2, NUDT7, NUF2, NUP205, NXN, OAS1, OAS2, OAS3, OASL, OCRL, OGFOD3, OLFM1, OLR1, OMD, OPLAH, OPTN, OR51E2, ORAI2, ORAI3, OSBP2, OSBPL11, OSCAR, OSCP1, OSGIN1, OSM, OSR1, OSTM1, OTOF, OVGP1, OXCT1, P2RX1, P2RX4, P2RY1, P2RY11, P2RY12, P2RY13, P2RY14, P2RY6, PADI2, PALM, PANX1, PAQR8, PARM1, PARP12, PARP14, PARP15, PARP3, PARP9, PARPBP, PAX8, PBX1, PCDH15, PCDH9, PCDHAC2, PCGF5, PCLO, PCNX1, PCYT1A, PCYT1B, PDCD1, PDCD1LG2, PDE10A, PDE4A, PDE5A, PDE8A, PDGFA, PDGFD, PDGFRB, PDK3, PDK4, PDLIM4, PDZD2, PDZD8, PECAM1, PEX11B, PFKFB3, PFKFB4, PFKP, PGCKA1, PGK1, PGLYRP1, PGM1, PGS1, PHACTR1, PHF11, PHF14, PHLDB2, PHTF1, PHYHIPL, PIDD1, PIEZO2, PIK3C2G, PKHD1L1, PKIA, PKM, PLA2G2F, PLA2G3, PLA2G4A, PLA2G5, PLAU, PLCB1, PLCB3, PLCB4, PLCD3, PLCXD2, PLD3, PLEK, PLEKHA4, PLEKHG6, PLEKHH3, PLEKHO1, PLIN2, PLIN3, PLK1, PLK2, PLOD1, PLOD2, PLOD3, PLPPR5, PLSCR1, PLSCR5, PLTP, PLXNA4, PLXNB3, PM20D1, PM20D2, PMFBP1, PML, PMP22, PNKD, PNP, PODXL2, POLQ, POMP, POPDC2, POSTN, POU2F3, PPA1, PPARGC1B, PPBP, PPIC, PPIF, PPM1E, PPM1H, PPP1R12C, PPP1R14A, PPP1R3B, PPP1R3D, PRADC1, PRAG1, PRDM1, PRDX5, PREX1, PRKAR1B, PRKAR2B, PRKD1, PRKG1, PROK2, PROS1, PROSER2, PRPH2, PRR5, PRRX2, PRSS57, PRTFDC1, PRUNE2, PRXL2A, PRXL2C, PSAP, PSEN2, PSMA5, PSMA6, PSMB10, PSMB2, PSMB8, PSMB9, PSME1, PSME2, PSME3IP1, PSTPIP2, PTAFR, PTCHD4, PTGER2, PTGES2, PTGFRN, PTGIR, PTGS1, PTK2, PTK2B, PTPN1, PTPN12, PTPRJ, PTPRN2, PTPRO, PTTG1IP, PWWP2B, PXYLP1, PYCARD, PYGM, QSOX1, RAB1A, RAB1B, RAB20, RAB22A, RAB29, RAB32, RAB38, RAB39A, RAB3D, RAB7A, RAB7B, RAB8A, RAB9A, RAD54L, RALB, RAMP1, RARA, RARRES2, RASGEF1C, RASGRP4, RASL11A, RASL11B, RASSF4, RBBP6, RBBP8, RBCK1, RBM47, RBPMS, RBPMS2, RDH16, REEP2, RELT, REM1, REPS2, RERE, RET, RETN, RGL1, RGR, RGS1, RGS12, RGS18, RGS6, RGS7BP, RHAG, RHBDF2, RHBDL2, RHOC, RHOG, RIGI, RILPL2, RIMKLA, RIMOC1, RIN2, RIPK2, RIPOR3, RND3, RNF139, RNF144B, RNF213, RNF217, RNF24, RNH1, ROGDI, ROR2, RORB, RP2, RPS6KC1, RRAS, RRBP1, RRM2, RSAD2, RSPO3, RTN2, RTP4, RUFY2, RUFY4, RXFP1, RXRA, RYR1, S100A12, S100A16, S100A2, S100A4, S100A6, S100A8, S100P, SACK1H, SAMD9L, SAMHD1, SAP30, SAT1, SBNO2, SCARB1, SCARB2, SCLT1, SCN9A, SCNN1A, SCP2, SCPEP1, SCTR, SCUBE2, SCYL2, SDC2, SDF4, SDR9C7, SEC14L1, SEC14L5, SEC23B, SEC24D, SEL1L3, SELP, SEMA3C, SEMA6B, SEMA7A, SEPTIN12, SERP2, SERPINB1, SERPINB10, SERPIND1, SERPINE2, SERPING1, SERPINH1, SERPINI1, SESTD1, SEZ6L2, SFRP4, SFXN5, SGMS1, SGMS2, SGO2, SH2B2, SH2D3A, SH3BGRL, SH3BGRL2, SH3BP2, SH3TC1, SHCBP1, SHFL, SHOX2, SHROOM3, SHROOM4, SHTN1, SIAE, SIDT2, SIGLEC1, SIPA1L1, SIX5, SKA1, SKAP2, SLAMF8, SLC10A6, SLC11A1, SLC13A5, SLC15A3, SLC16A13, SLC16A3, SLC16A7, SLC19A3, SLC1A5, SLC22A15, SLC22A16, SLC22A23, SLC22A7, SLC25A20, SLC25A29, SLC25A33, SLC25A37, SLC25A47, SLC25A48, SLC26A8, SLC2A10, SLC2A13, SLC2A6, SLC2A9, SLC30A1, SLC31A1, SLC31A2, SLC35E4, SLC35F6, SLC35H1, SLC36A4, SLC37A2, SLC38A12, SLC39A8, SLC3A2, SLC44A1, SLC46A1, SLC49A3, SLC66A2, SLC67A1, SLC67A2, SLC6A11, SLC6A12, SLC6A13, SLC6A4, SLC6A6, SLC7A7, SLC7A8, SLC8A1, SLC9A1, SLC9A2, SLCO2A1, SLCO4C1, SLCO6A1, SLITRK2, SLITRK6, SMAD1, SMAGP, SMC2, SMIM3, SMOC1, SMOX, SMPD3, SMPDL3A, SMS, SMTN, SNAP23, SNCAIP, SNRNP35, SNX10, SNX18, SNX24, SNX33, SNX7, SOAT1, SOCS1, SOCS3, SOD3, SORT1, SP100, SPART, SPATA6, SPATC1, SPATS2L, SPC24, SPI1, SPINT1, SPIRE1, SPNS3, SPRED1, SPRY1, SRC, SRD5A1, SRGAP3, SRXN1, SSTR4, ST3GAL2, ST3GAL5, ST7, ST8SIA6, STARD13, STARD5, STAT1, STAT2, STAT3, STBD1, STING1, STK24, STK3, STK40, STOM, STOML1, STON2, STPG1, STRC, STRIP2, STX11, STX17, STX2, STYK1, SUCLG1, SURF4, SUSD1, SVEP1, SYNDIG1L, SYNJ1, SYPL1, SYT11, SYT16, SYTL3, SYTL4, TACC1, TAGLN, TAL1, TANK, TAP1, TAPBP, TAPBPL, TASL, TAX1BP3, TBC1D16, TBC1D2, TBC1D2B, TBC1D30, TBXA2R, TCF7L2, TCIRG1, TCN2, TDRD7, TDRD9, TEK, TENM3, TENT2, TENT5A, TFE3, TFEC, TFPI, TGFA, TGFB1, TGFB1I1, TGFBI, TGIF2-RAB5IF, THAP5, THBD, THBS1, THEMIS2, THY1, TIAM2, TIFAB, TIGD2, TIMP1, TIMP2, TIMP3, TIPIN, TIRAP, TK1, TKT, TLCD4-RWDD3, TLDC2, TLE3, TLR1, TLR2, TLR4, TLR5, TM4SF1, TM6SF1, TMBIM1, TMCC3, TMCO4, TMED10, TMED8, TMEM106A, TMEM127, TMEM140, TMEM150B, TMEM170B, TMEM181, TMEM184B, TMEM205, TMEM26, TMEM268, TMEM37, TMEM40, TMEM51, TMEM86A, TMEM92, TMOD3, TMPRSS2, TMPRSS4, TMTC4, TNFAIP2, TNFAIP3, TNFAIP6, TNFRSF14, TNFRSF1A, TNFRSF1B, TNFRSF8, TNFSF10, TNFSF13, TNFSF13B, TNFSF15, TNIP1, TNIP3, TNNT2, TNS3, TOM1, TOP1, TOP2A, TOR3A, TOR4A, TP53INP2, TPP1, TRAF3, TRAFD1, TRANK1, TRAPPC5, TREM2, TREML1, TREX1, TRIM14, TRIM21, TRIM22, TRIM25, TRIM38, TRIM9, TRIO, TRPC6, TRPM1, TRPM2, TRPM4, TRPM5, TRPV4, TSEN34, TSHZ3, TSPAN15, TSPAN2, TSPAN8, TSPAN9, TSPO, TSSK2, TTC21A, TTC23, TTC27, TTC29, TTC9C, TTLL6, TTLL8, TTYH2, TTYH3, TUBA8, TUBB1, TUBB2B, TUBB6, TUFT1, TULP2, TULP4, TXLNB, TXN2, TYROBP, UAP1L1, UBA7, UBAP1, UBE2A, UBE2L6, UBE2T, UBTD2, UEVLD, UGP2, UNC93B1, UPP1, UROS, USHBP1, USP12, USP25, USP35, USP38, USP43, VAC14, VAMP5, VASH2, VASP, VCAM1, VCAN, VCPIP1, VEPH1, VLDLR, VMP1, VNN1, VPREB3, VPS54, VSIG1, VSIG10, VSIG2, VSIG4, VSIR, VSTM2A, VTA1, VWA5A, VWCE, VWF, WARS1, WBP1, WDFY3, WDR93, WIPI1, WLS, WNK4, WWTR1, XDH, XIAP, XK, XPNPEP2, YAF2, YBX3, ZBBX, ZBTB16, ZC3H12C, ZCCHC2, ZCCHC24, ZDHHC19, ZDHHC3, ZDHHC4, ZEB2, ZER1, ZFAND2A, ZFAND3, ZFHX3, ZFP36, ZNF385A, ZNF467, ZNF512, ZNF516, ZNF597, ZNF618, ZNF697, ZNFX1, ZSWIM4, ZYX

Column: mmc2.xlsx-TableS1-Unnamed_11
Caption: uninfected controls. Among different sets of DEGs identified over time in females and males (**Tables S1**)  Table S1. Female ferrets: Differentially expression genes, related to Figure 2
Genes (1880): A2ML1, A3GALT2, A4GNT, AADAT, AAMDC, ABAT, ABCA5, ABCC12, ABCC5, ABCC6, ABCC8, ABI3, ACACB, ACADL, ACE, ACKR2, ACKR4, ACP4, ACP5, ACP7, ACRV1, ACSL1, ACTL7B, ACVR2B, ADAM19, ADAM28, ADAM9, ADAMDEC1, ADAMTS1, ADAMTS14, ADAMTS19, ADAMTS3, ADAMTS8, ADAMTSL2, ADARB2, ADAT3, ADCYAP1R1, ADD2, ADGRB2, ADGRD2, ADGRF1, ADGRF3, ADGRG2, ADGRG7, ADGRL1, ADGRL2, ADGRV1, ADORA2B, ADRA1A, ADRA2B, ADTRP, AFF3, AFM, AFP, AGR2, AGRP, AGTR2, AGXT2, AHSP, AJUBA, AKAP3, AKAP5, AKT3, ALAD, ALAS2, ALDH8A1, ALDOC, ALG13, ALKAL2, ALOX12B, ALOXE3, ALPK2, ALPK3, AMACR, AMBN, AMT, ANAPC1, ANKAR, ANKFN1, ANKRD34A, ANKRD34B, ANKRD55, ANKRD6, ANKRD60, ANKRD66, ANKS6, ANO2, ANO7, ANO8, ANO9, ANOS1, ANP32E, ANXA9, AOC1, APBA2, APOA1, APOB, APOBEC4, APOD, APOLD1, AQP3, AQP6, AQP8, AR, ARFIP2, ARHGAP33, ARHGAP35, ARHGAP42, ARHGEF10, ARHGEF26, ARHGEF37, ARHGEF38, ARHGEF5, ARHGEF9, ARL10, ARL4A, ARL4C, ARL4D, ARMCX2, ARPP21, ART1, ART5, ARTN, ARVCF, AS3MT, ASB1, ASB15, ASB2, ASIC3, ASIC4, ASPDH, ASTN1, ASXL3, ATCAY, ATM, ATOH8, ATOSA, ATP1A2, ATP2B2, ATP5IF1, ATP8A2, ATP8B3, AUNIP, AUTS2, AVPI1, AWAT2, AXIN2, AZGP1, B3GALNT1, B3GAT1, B3GNT5, B3GNT9, B4GALNT1, B4GALNT3, B4GALNT4, BACH2, BAIAP2L2, BAIAP3, BANK1, BARX2, BBS12, BBS2, BBS7, BCAR3, BCAS4, BCL11B, BCL9L, BCORL1, BDH2, BDKRB1, BEGAIN, BEND5, BEX3, BEX4, BGLAP, BHMT, BICC1, BICD1, BICDL1, BLK, BLVRB, BMERB1, BMP2, BMP4, BMPR1A, BMPR1B, BNC1, BPGM, BPHL, BPIFB3, BPIFC, BRCA2, BRINP2, BRMS1L, BSDC1, BSPRY, BTBD16, BTBD3, BTG2, BTLA, BTN1A1, BTRC, C11orf42, C11orf71, C16orf46, C16orf86, C1QL3, C1orf141, C1orf216, C2CD4C, C2orf72, C5, CA11, CA4, CA8, CA9, CABLES1, CACNB1, CACNG4, CACNG7, CADM3, CADM4, CADPS2, CALB2, CALN1, CAMK1D, CAMK2A, CAMK2N2, CAMKV, CAND2, CAPN11, CAPS2, CAPSL, CARHSP1, CASTOR1, CAT, CATSPERE, CAVIN3, CBLIF, CBY1, CCDC136, CCDC149, CCDC150, CCDC159, CCDC175, CCDC180, CCDC32, CCDC39, CCDC42, CCDC6, CCDC73, CCDC8, CCDC81, CCDC85A, CCER1, CCL22, CCN5, CCNA1, CCNO, CCR3, CCR6, CCR7, CCSER2, CCT6B, CD101, CD19, CD1D, CD1E, CD2, CD200, CD247, CD27, CD28, CD300LG, CD3D, CD3E, CD3G, CD4, CD40LG, CD5, CD6, CD69, CD72, CD79B, CD84, CD8A, CD99, CDADC1, CDAN1, CDC25B, CDC34, CDC42BPG, CDCA7L, CDH16, CDH24, CDH3, CDH7, CDHR3, CDIP1, CDK2AP1, CDKL2, CDKN3, CDO1, CDR2, CEACAM16, CELF4, CELSR2, CEMIP2, CENPT, CENPU, CEP120, CEP162, CEP170B, CEP192, CEP43, CEP68, CEP72, CEP97, CERK, CERS3, CERS4, CFAP20DC, CFAP221, CFAP52, CFAP69, CHCT1, CHD7, CHEK2, CHIA, CHMP4B, CHMP4C, CHPF, CHRDL1, CHRND, CHST1, CHST10, CHST2, CHST7, CHSY3, CIITA, CILK1, CIMAP2, CIMIP2B, CIMIP7, CKMT2, CLCA1, CLCA4, CLCN4, CLDN19, CLDN3, CLDN4, CLEC3B, CLEC4F, CLGN, CLIC2, CLIP4, CLNK, CLTCL1, CLUL1, CMA1, CMKLR2, CMTM5, CMTM8, CNGA3, CNKSR2, CNMD, CNR2, CNTFR, CNTN1, CNTN3, CNTNAP5, COBL, COBLL1, COL11A1, COL11A2, COL19A1, COL6A3, COL9A2, COLEC11, COPE, COQ8A, CORT, COX6B1, CPB1, CPLANE2, CPNE6, CPS1, CPXM1, CPZ, CRABP1, CRAT, CRB2, CRB3, CREB5, CRH, CRHBP, CRLF2, CROCC, CRTAM, CRYBB1, CRYBB3, CSF3, CSGALNACT1, CSKMT, CST6, CSTPP1, CTBS, CTC1, CTCFL, CTNNA2, CTSE, CTSW, CTXN1, CUTA, CUX2, CX3CL1, CX3CR1, CXCR3, CXCR5, CXXC5, CYB5R2, CYP26C1, CYP27A1, CYP2B6, CYP2S1, CYP2W1, CYP46A1, CYYR1, DAAM1, DAPK2, DAPL1, DAW1, DBP, DBR1, DCAF12, DCAF6, DCLK1, DCT, DDB2, DDR1, DDX25, DDX4, DEFB123, DEGS2, DEMA1, DGKA, DGKB, DHH, DHRS11, DHRS7, DHX57, DIPK2A, DIPK2B, DIRAS2, DKK2, DKK4, DLK1, DLX2, DLX4, DMAC2L, DMC1, DMGDH, DMPK, DMRT2, DMRTA2, DMTN, DNAAF4, DNAAF6, DNAH2, DNAH6, DNAH7, DNAI1, DNAJA4, DNAJB2, DNAJC27, DNAJC5B, DNHD1, DOCK3, DOCK6, DOCK9, DOK6, DPEP3, DPH6, DPP4, DPYSL3, DPYSL5, DRAXIN, DRC12, DRC3, DRD1, DRD3, DRD5, DSE, DTX1, DYDC1, DYDC2, DYNC2I1, DYRK3, DYRK4, DZIP3, E2F2, E2F5, EAF2, ECEL1, EDA, EDAR, EDIL3, EDNRA, EFCAB12, EFCAB5, EFCAB8, EFNB1, EFNB3, EFR3B, EFS, EGFL8, EGR3, EIF3K, ELAPOR1, ELAVL4, ELL3, ELMO3, ELOB, ELOVL4, EMB, EMC9, EML1, EN1, ENDOV, ENO2, ENPP1, EOMES, EPB41, EPB41L5, EPB42, EPCAM, EPHB6, EPHX4, EPS8L3, EPYC, ERFE, ERICH3, ERMAP, ESM1, ESPN, ESR2, ESRP1, ESRRG, ETS1, ETV2, EVA1C, EXOC1L, F12, FADS6, FAM114A1, FAM117A, FAM131C, FAM149A, FAM151A, FAM161A, FAM162B, FAM178B, FAM180A, FAM180B, FAM194C, FAM222A, FAM241B, FAM81A, FANCC, FANCG, FAR2, FAXC, FAXDC2, FBLN5, FBN3, FBXL16, FBXL2, FBXO16, FBXO24, FCER2, FCMR, FCRL5, FCRLA, FECH, FER, FEZ1, FGD6, FGF11, FGF13, FGF16, FGF18, FGF20, FGF7, FGF9, FGFBP3, FGFR2, FGL1, FIBCD1, FIRRM, FITM2, FKBP1B, FKBP8, FLACC1, FLYWCH2, FMNL3, FMO3, FOCAD, FOLH1, FOXA1, FOXB1, FOXF2, FOXG1, FOXO6, FOXQ1, FREM3, FRMD3, FRMD7, FRMPD4, FRRS1, FRS3, FSD1, FSD1L, FST, FUCA1, FUT1, FUT4, FZD3, G2E3, GAB1, GABRA2, GABRA3, GABRA4, GABRP, GAL3ST3, GALNT13, GALNT16, GALNT17, GALNT18, GALNT5, GAP43, GAREM1, GAS2, GASK1A, GAST, GATA3, GATA5, GATM, GBX1, GCAT, GCFC2, GCGR, GCH1, GCM1, GCNT3, GDF10, GDF7, GDF9, GDPD1, GFRA2, GGA2, GGT7, GHITM, GHRHR, GIPR, GJA3, GJB1, GJB4, GKN2, GLI1, GLI2, GLO1, GLYATL2, GNA12, GNAL, GNG8, GNPNAT1, GNRH1, GPA33, GPC2, GPC3, GPD1, GPLD1, GPR143, GPR151, GPR155, GPR157, GPR162, GPR171, GPR173, GPR174, GPR176, GPR183, GPR19, GPR25, GPR3, GPR83, GPRASP1, GPRASP2, GPRC5C, GPRC5D, GPRIN3, GPSM1, GPT, GPX1, GRAMD1C, GRAMD2B, GRB14, GREB1L, GRHL1, GRHL3, GRIA4, GRIK5, GRIN2A, GRIN3B, GRIP1, GRM3, GRM4, GRM5, GSG1, GSPT2, GTF2IRD1, GTPBP8, GUCA1B, GUK1, GZMK, H2AC20, H2AC25, H2BC18, HAAO, HAGH, HAL, HAUS1, HAUS3, HAUS5, HBQ1, HBS1L, HDAC7, HDAC9, HEBP1, HECW2, HES1, HES7, HID1, HINT3, HIP1R, HIVEP2, HLA-DOA, HMBS, HMX2, HNF1A, HNF1B, HNRNPUL1, HOOK1, HOXA2, HOXA4, HOXA5, HOXB6, HOXB9, HOXC9, HPCAL4, HPX, HR, HRH2, HS3ST3B1, HS3ST5, HSD11B1L, HSD17B3, HSPA12A, HSPA1L, HSPA2, HTR1E, HTR5A, HUNK, IBSP, ICA1, ID3, IFITM5, IFNB1, IFNLR1, IFRD2, IFT122, IFT57, IFT74, IGDCC3, IGFBP6, IGLON5, IGSF10, IGSF11, IGSF21, IHH, IKZF3, IL11, IL13RA2, IL17A, IL17B, IL17RC, IL17RD, IL17RE, IL2, IL20, IL21, IL21R, IL22RA1, IL23R, IL24, IL25, IL5RA, IL6, IL7R, IL9R, IMMP1L, INAVA, ING5, INHBC, INKA2, INSR, INSYN1, INTS6L, IQCN, IRF4, IRF6, IRGC, IRX6, ISCA1, ISLR, ITGA11, ITGA2, ITGA3, ITGB1BP2, ITGB6, ITK, ITM2C, ITPKA, ITPR2, JADE1, JAKMIP1, JAKMIP2, JAM2, JAZF1, JCAD, JPH1, JPH2, KANK3, KCNA1, KCNA2, KCNB1, KCNC2, KCNE4, KCNH2, KCNH8, KCNJ11, KCNJ16, KCNK10, KCNK12, KCNK13, KCNK2, KCNK5, KCNMB4, KCNN2, KCNQ2, KCNQ4, KCNT1, KCTD15, KCTD16, KCTD19, KDM2B, KEL, KERA, KHDRBS3, KHK, KIAA0408, KIAA1328, KIAA1549, KIAA1549L, KIAA1671, KIF19, KIF1A, KIF7, KIRREL1, KIRREL3, KLC3, KLF1, KLHDC1, KLHDC8B, KLHL20, KLHL22, KLHL42, KLK10, KLK4, KPNA5, KRABD3, KRCC1, KRT14, KRT16, KRT19, KRT24, KRT26, KRT4, KRT73, KRT80, KY, L1CAM, LALBA, LAMA3, LAX1, LBH, LCA5, LCK, LCN15, LDB3, LDHD, LDLR, LDLRAP1, LDOC1, LEF1, LGALS1, LHFPL5, LHX1, LIMS2, LIN7B, LIN9, LINGO4, LIPH, LIPT1, LLGL2, LMCD1, LMO1, LMO3, LMOD1, LMOD2, LMTK1, LOXHD1, LPAR3, LPAR5, LPCAT4, LPIN1, LRAT, LRCH2, LRFN4, LRGUK, LRP1B, LRP4, LRRC1, LRRC14B, LRRC18, LRRC23, LRRC28, LRRC3, LRRC34, LRRC36, LRRC4, LRRC55, LRRC7, LRRC74A, LRRC9, LRRIQ3, LSMEM2, LTB4R, LTBP3, LURAP1, LY6G5C, LY6G6C, LYZL4, LZTS2, LZTS3, MAB21L1, MAGED1, MAGEE2, MAGEH1, MAGIX, MALRD1, MALT1, MAMDC2, MAML2, MANSC4, MAOA, MAP2K6, MAP3K1, MAP3K21, MAP4K4, MAPK10, MAPK4, MAPKBP1, MAPRE3, MAPT, MARVELD2, MASP1, MAST1, MB, MB21D2, MBD4, MBLAC2, MBOAT2, MCF2L2, MCHR1, MCM5, MCOLN3, MDGA2, MED15, MED28, MEF2B, MEF2C, MEGF11, MEIOC, METTL21C, METTL26, METTL27, MFHAS1, MFSD6L, MGARP, MGAT5, MICAL2, MIMS2, MIS18BP1, MKRN1, MKS1, MKX, MLF1, MLIP, MLLT11, MLLT6, MLNR, MMP14, MMP17, MMP7, MNS1, MORN3, MORN5, MOS, MPP2, MPP7, MPPED2, MPZL2, MROH8, MRPL14, MS4A7, MSANTD2, MSH2, MSI2, MSRB3, MT4, MTBP, MTERF2, MTRFR, MXD3, MYBPC1, MYEF2, MYF6, MYH1, MYH13, MYH8, MYL1, MYL11, MYL4, MYLK3, MYO10, MYO15A, MYO16, MYO7B, MYT1, NAA16, NAA40, NAA80, NAALADL1, NAALADL2, NAB2, NAGA, NANOS3, NANP, NAP1L2, NAP1L3, NAT14, NAV2, NCALD, NCAN, NCKAP5, NCKAP5L, NCMAP, NCOA4, NDRG2, NDUFAF7, NECTIN1, NEDD4, NEU2, NEU3, NEU4, NEURL1B, NFATC2, NFIA, NGEF, NHEJ1, NHERF2, NINJ2, NIPSNAP1, NKAIN1, NKPD1, NKX2-2, NKX2-5, NKX6-1, NLGN1, NLRC3, NLRC4, NLRP10, NLRP14, NMB, NME4, NMNAT3, NMS, NMT2, NMU, NOG, NOTCH3, NOTUM, NOVA1, NOVA2, NOX1, NOX3, NPAS3, NPAT, NPDC1, NPFFR2, NPHP1, NPNT, NPPA, NPR2, NPY1R, NQO1, NR1D1, NR1D2, NR3C2, NR4A3, NR5A2, NRG1, NRP1, NRXN2, NSMF, NSUN7, NTHL1, NUDT12, NUDT13, NUDT6, NUP107, NUP210, NXPH3, NYNRIN, OBSL1, OCIAD2, OCLN, ODAD3, OIT3, OPHN1, OPRK1, OR11H7, OR52B2, OR52W1, ORAI1, ORC5, OSBPL6, OSR2, OSTN, OTOA, OTUD3, OTUD6A, P2RX6, P2RY10, PABPC1, PACSIN1, PACSIN3, PAFAH1B3, PALM3, PAM16, PAPLN, PAQR9, PARD6A, PARD6B, PASK, PATJ, PAWR, PAX5, PBX4, PBXIP1, PCDH10, PCDH18, PCDH8, PCDHB1, PCDHGA7, PCNT, PCNX2, PCP2, PDAP1, PDCD4, PDE1C, PDE2A, PDE4D, PDE6C, PDE7B, PDGFB, PDK1, PFN2, PGAP4, PGBD1, PGBD2, PHC1, PHF21B, PHKA1, PHLPP2, PHOSPHO1, PHTF2, PIANP, PID1, PIGR, PIGU, PIK3C2B, PIK3R6, PIM2, PIMREG, PITHD1, PIWIL4, PKLR, PLA2G10, PLA2G4D, PLA2G6, PLAC8L1, PLB1, PLCD4, PLCE1, PLCG1, PLCL1, PLEKHA1, PLEKHA5, PLEKHA6, PLEKHD1, PLEKHG5, PLEKHN1, PLP1, PLPP4, PLPPR3, PLXNB1, PLXND1, PMEL, PMEPA1, PMS2, PNLDC1, PNMA2, PNMA6A, PNMA8A, PNPLA3, POC1A, POC5, POF1B, POGLUT3, POMGNT1, POMK, PON1, PON2, PON3, POU3F2, POU6F1, PPARA, PPFIA4, PPM1K, PPP1R12B, PPP1R13L, PPP1R16B, PPP1R26, PPP1R3C, PPP1R3E, PPP2R2C, PPY, PRDM6, PRDX2, PRKCZ, PRKRA, PRLR, PRMT8, PRND, PROC, PROP1, PROX1, PROX2, PRPF40B, PRR12, PRRT1, PRRT2, PRSS16, PRSS23, PRSS35, PRSS48, PRXL2B, PSD2, PSMA8, PSMF1, PSPH, PTCH1, PTCH2, PTK7, PTPA, PTPDC1, PTPN21, PTPRB, PTPRCAP, PTPRF, PTPRK, PTPRM, PTPRS, PTPRT, PTPRU, PTPRZ1, PURG, PVRIG, PXDN, PYGO1, PYROXD2, QSER1, R3HDM4, RAB25, RAB39B, RAB3IL1, RAB40B, RAB42, RAC3, RAD17, RAG1, RAG2, RALGPS2, RALYL, RAMP2, RAMP3, RANBP3L, RAPH1, RARS2, RASAL1, RASD1, RASEF, RASGRF2, RASL10B, RASSF10, RASSF9, RBFOX2, RBM38, RCAN3, RCN3, RD3, RETNLB, RETREG1, RFLNA, RFTN2, RGCC, RGL3, RGS11, RGS16, RGS20, RGS5, RGS7, RGS8, RGSL1, RHO, RHOH, RHPN2, RIC3, RILPL1, RIMKLB, RIMS3, RIOK3, RIPPLY3, RIT2, RMND5A, RNF10, RNF123, RNF125, RNF182, RNF215, RNFT2, ROBO3, RORA, RORC, RPH3A, RPL19, RPL21, RPL22L1, RPL3L, RPL8, RPLP0, RPP38, RPS11, RPS16, RPS29, RPS3A, RPS5, RPS6KA6, RPS6KL1, RPUSD2, RRAD, RRAGB, RRAS2, RTL5, RTN4R, RTN4RL1, RTN4RL2, RUBCNL, RUNDC3A, RWDD3, RYK, RYR3, S100PBP, SAG, SAMD10, SAMD11, SANBR, SAP25, SAT2, SATB1, SCAI, SCARF1, SCLY, SCML4, SCN10A, SCP2D1, SDC3, SDR42E2, SELENBP1, SELENOW, SEMA3D, SEMA4F, SEMA4G, SEMA5A, SEMA6A, SEMA6C, SEMA6D, SEPSECS, SEPTIN11, SEPTIN8, SERPINB12, SERPINB2, SERPINE1, SERPINI2, SESN1, SESN3, SETBP1, SETD6, SFMBT2, SFXN2, SGCB, SGCE, SGF29, SGPP2, SGSM2, SH3BP5, SH3GL2, SH3GL3, SH3RF1, SH3RF2, SH3YL1, SHANK1, SHC3, SHD, SHE, SHROOM1, SHROOM2, SIAH3, SIDT1, SIM2, SIX6, SKAP1, SLAIN1, SLAMF9, SLC10A1, SLC12A2, SLC14A2, SLC15A2, SLC16A10, SLC16A4, SLC18B1, SLC19A2, SLC1A2, SLC22A11, SLC22A17, SLC24A4, SLC24A5, SLC25A27, SLC25A30, SLC25A39, SLC25A4, SLC25A41, SLC26A3, SLC29A4, SLC2A4, SLC2A5, SLC30A3, SLC34A3, SLC35G2, SLC36A2, SLC36A3, SLC38A11, SLC38A5, SLC39A2, SLC43A1, SLC4A1, SLC4A7, SLC51A, SLC52A3, SLC6A3, SLC6A9, SLC7A6, SLC9A3, SLC9A7, SLC9B2, SLC9C2, SLITRK5, SLPI, SLX4, SMAD6, SMAD7, SMC4, SMCO1, SMCO2, SMIM26, SMPX, SNAP25, SNAPC1, SNCB, SNN, SNRPD2, SNX22, SNX29, SNX32, SNX9, SORBS1, SORBS3, SORCS3, SOWAHA, SOWAHC, SOX10, SOX6, SOX8, SP5, SPA17, SPAG1, SPAG6, SPATA1, SPATA18, SPATA24, SPATA7, SPECC1, SPEF2, SPESP1, SPHK1, SPINDOC, SPINK4, SPMAP2, SPMIP7, SPOCD1, SPOCK1, SPON1, SPOUT1, SPSB1, SPTA1, SPTB, SPTBN1, SPTBN4, SQLE, SRCIN1, SRFBP1, SRMS, SRRM4, SSTR3, ST18, ST6GALNAC1, STAG3, STAMBPL1, STAP2, STAT4, STC2, STK39, STKLD1, STRA6, STX19, STYXL1, SUGCT, SULT1C4, SULT4A1, SUSD2, SUV39H1, SV2A, SV2C, SYBU, SYDE2, SYNE2, SYNPO, SYNPR, SYP, SYPL2, SYT17, TAC1, TACR1, TAF1A, TAFA2, TAFA4, TANC1, TANC2, TARS3, TAS1R3, TAS2R40, TAS2R5, TAT, TBATA, TBC1D10B, TBC1D4, TBX18, TBX5, TBXT, TC2N, TCF19, TCF3, TCF7, TCP11L2, TDP2, TDRD1, TDRKH, TEAD1, TEDDM1, TEF, TEKT2, TENM4, TENT5C, TESPA1, TEX11, TEX36, TEX9, TFAP2C, TFDP2, TFRC, TH, THEMIS, THNSL1, THNSL2, THRB, TIAM1, TIE1, TKTL2, TLE1, TLN2, TLX2, TLX3, TMCC2, TMEFF2, TMEM109, TMEM114, TMEM120B, TMEM130, TMEM132A, TMEM132B, TMEM132E, TMEM150C, TMEM156, TMEM171, TMEM177, TMEM204, TMEM220, TMEM235, TMEM239, TMEM240, TMEM25, TMEM266, TMEM273, TMEM38A, TMEM59L, TMEM63C, TMEM64, TMEM65, TMEM71, TMEM74B, TMEM9, TMOD2, TMPRSS13, TMPRSS5, TMTC2, TNC, TNF, TNFRSF13B, TNFRSF4, TNFSF11, TNFSF4, TNFSF8, TNNI2, TNNT3, TNP2, TOMM34, TOX2, TOX3, TPBGL, TPD52L1, TPM2, TPPP, TPRG1, TPT1, TRAF3IP3, TRAF4, TRAF5, TRAT1, TRDN, TRERF1, TRIB2, TRIL, TRIM10, TRIM13, TRIM3, TRIM42, TRIM46, TRIM58, TRIM62, TRIM65, TRIM67, TRMT44, TRNP1, TRPC1, TRPM8, TRPV1, TRUB1, TSPAN1, TSPAN10, TSPAN11, TSPAN33, TSPO2, TSPYL2, TSPYL5, TTC21B, TTC24, TTC34, TTC38, TTLL9, TTPA, TUB, TUBA3D, TUBA4A, TULP1, TXK, TXNL1, TYR, UBA52, UBAP2, UBASH3A, UBE2O, UBE2R2, UBXN6, UCMA, UGT2A3, UGT3A2, ULK4, UMODL1, UNC5C, UNC5D, UPK2, UPK3A, URGCP, UROC1, USP1, USP13, USP20, USP44, USP49, USP51, USP53, VAMP1, VANGL2, VASH1, VAV2, VDR, VIPR1, VIPR2, VMO1, VPS37D, VSIG8, VSTM2L, VSTM4, VTCN1, VWA2, VWA3A, VWA3B, VWA5B2, VXN, WBP2NL, WDR31, WDR35, WDR54, WDR72, WFDC1, WIF1, WIPF3, WNK3, WNT1, WNT11, WNT2B, WNT7B, WNT8A, WNT9A, WRN, WRNIP1, WSCD2, WWC1, WWC3, XKRX, YAP1, YBX1, YBX2, YOD1, YPEL1, ZAP70, ZAR1L, ZBED5, ZBTB37, ZBTB47, ZC2HC1B, ZC2HC1C, ZC3H7B, ZC3H8, ZCCHC14, ZDBF2, ZDHHC14, ZDHHC23, ZFHX2, ZFP2, ZFP69, ZFTA, ZFYVE28, ZFYVE9, ZG16, ZHX3, ZKSCAN2, ZMAT1, ZMYM1, ZMYM3, ZNF133, ZNF157, ZNF182, ZNF185, ZNF214, ZNF229, ZNF235, ZNF285, ZNF329, ZNF331, ZNF345, ZNF365, ZNF383, ZNF385C, ZNF395, ZNF420, ZNF425, ZNF449, ZNF461, ZNF507, ZNF527, ZNF536, ZNF569, ZNF570, ZNF572, ZNF576, ZNF630, ZNF639, ZNF652, ZNF662, ZNF667, ZNF703, ZNF71, ZNF774, ZNF793, ZNF804B, ZNF827, ZNF831, ZNF835, ZNF875, ZNRF3, ZP1, ZPBP2, ZRANB3, ZSCAN10, ZSCAN26, ZSCAN30, ZSWIM7
